Source: Rummagene, which extracts columns of genes from supplementary tables. Genes are given as human symbols even where the study used another organism, and not in the table's order.

Genes (175): AZU1, RPL36, GNA11, CACTIN, MICOS13, CHAF1A, EEF2, MFSD12, NFIC, RPS15, SAFB, POLR2E, S1PR4, CIMAP1D, REXO1, MISP, MIDN, TICAM1, ATCAY, EFNA2, C2CD4C, UBXN6, FAM174C, SHD, PTBP1, ZNF77, NRTN, FSD1, BSG, KISS1R, AMH, CATSPERD, DAZAP1, CREB3L3, GRIN3B, TBXA2R, NCLN, CIRBP, ZNF555, IZUMO4, APC2, HMG20B, CELF5, MPND, STK11, LSM7, MIER2, ADAMTSL5, POLRMT, LRG1, GIPC3, NMRK2, SLC39A3, ZNF57, PLK5, PLPP2, UHRF1, LONP1, PLIN5, TMIGD2, HCN2, MKNK2, CBARP, HDGFL2, PLEKHJ1, MED16, DOT1L, ELANE, DIRAS1, SH3GL1, PRTN3, MATK, CDC34, TCF3, TINCR, ONECUT3, ZFR2, SEMA6B, CNN2, LMNB2, MYDGF, SPPL2B, TIMM13, TLE6, NDUFS7, SF3A2, THOP1, EBI3, PTPRS, GAMT, ABCA7, GNA15, FGF22, PRR22, DPP9, PRSS57, SPMAP2, CAPS, OR4F17, PLIN3, PCSK4, CSNK1G2, WDR18, KDM4B, HSD11B1L, ANKRD24, ABHD17A, C19orf25, ARRDC5, SGTA, SMIM24, CFD, FUT3, TEKTIP1, TLE5, TMEM259, ATP8B3, PALM, ZNF556, RAX2, UQCR11, GADD45B, ADAT3, MRPL54, GNG7, RNF126, PIP5K1C, FUT5, LINGO3, AP3D1, TIPE1, TJP3, SHC2, ATP5F1D, SCAMP4, TLE2, MBD3, TMPRSS9, ZBTB7A, ARID3A, OAZ1, VMAC, DOHH, YJU2, PLIN4, MADCAM1, MAP2K2, JSRP1, APBA3, ZNF554, NDUFA11, BTBD2, SIRT6, MEX3D, PEAK3, KLF16, PLPPR3, REEP6, GZMM, DUS3L, DAPK3, TPGS1, STAP2, FZR1, GPX4, FSTL3, FEM1A, SAFB2, R3HDM4, ARHGAP45, MOB3A, FUT6, ZNRF4, SBNO2, PIAS4
Column: CAM4-13-e70290-s010.txt--Unnamed_1

Genes (22): PRAMEF13, PRAMEF1, PRAMEF10, PRAMEF22, PRAMEF19, PRAMEF14, PRAMEF17, PDPN, PRAMEF12, PRAMEF7, LRRC38, PRAMEF2, HNRNPCL1, PRAMEF20, PRAMEF11, PRAMEF4, PRAMEF8, PRAMEF18, PRAMEF9, PRAMEF15, PRAMEF5, PRAMEF6
Column: CAM4-13-e70290-s010.txt--Unnamed_2

Genes (27): DEFB107B, FAM90A10, DEFB4B, SPAG11B, DEFB103B, DEFB4A, DEFB109B, FAM90A13, DEFB105B, DEFB106A, DEFB106B, DEFB104B, FAM90A9, FAM90A20, DEFB103A, DEFB105A, ZNF705G, FAM90A5, FAM90A14, FAM90A18, DEFB107A, DEFB104A, SPAG11A, FAM90A8, DEFA5, FAM90A19, FAM90A7
Column: CAM4-13-e70290-s010.txt--Unnamed_3

Genes (56): TBL2, RHBDD2, DNAJC30, LIMK1, GTF2I, SPDYE8, POR, ZP3, MDH2, POM121, TRIM50, DTX2, CLIP2, POM121C, BCL7B, SBDS, CALN1, TMEM120A, FKBP6, TYW1, EIF4H, TRIM74, ABHD11, BAZ1B, YWHAG, CLDN4, TRIM73, SSC4D, HSPB1, GALNT17, SRRM3, AUTS2, MLXIPL, CLDN3, CCL26, GTF2IRD2, VPS37D, GTF2IRD1, ELN, SPDYE5, GTF2IRD2B, RFC2, TYW1B, METTL27, FZD9, TMEM270, HIP1, NCF1, NSUN5, STYXL1, CCL24, CASTOR2, BUD23, RCC1L, LAT2, STX1A
Column: CAM4-13-e70290-s010.txt--Unnamed_4

Genes (13): BRI3BP, FZD10, PIWIL1, TMEM132D, GLT1D1, TMEM132B, TMEM132C, AACS, RAN, DHX37, RIMBP2, SLC15A4, STX2
Column: CAM4-13-e70290-s010.txt--Unnamed_5

Genes (370): PRR12, KLK14, SYMPK, BRSK1, KLK12, ZNF616, NAPA, SLC6A16, ZNF320, SIGLEC11, TEAD2, PTPRH, SBK3, INAFM1, RPL18, ZNF229, HRC, CD33, CGB2, LAIR2, APOC1, MARK4, KIR2DS4, EML2, ERVV-2, ZNF296, ZNF577, NUP62, ZNF880, SBK2, SIGLEC14, KASH5, CPT1C, APOC4, BICRA, ATF5, KLK11, TULP2, KCNA7, ZNF180, ETFB, KLK4, ZNF841, FCAR, IGFL2, PRKD2, IGSF23, PRPF31, ZNF579, LILRB1, QPCTL, ZNF761, ZNF611, FOSB, KLK15, TFPT, ARHGAP35, ZNF432, HSPBP1, VN1R2, CRX, GP6, FLT3LG, PLEKHA4, CCDC9, SPIB, LILRB4, NTF4, GPR32, ZNF528, KLK3, SIGLEC9, RPL13A, PPP1R13L, ZNF808, GRWD1, ZNF813, AKT1S1, CYTH2, ODAD1, DPRX, ZNF816, TMC4, ZNF845, CEACAM16, TSEN34, KLC3, MBOAT7, SIGLEC5, PRRG2, LILRA3, OSCAR, C5AR1, PPP6R1, MYH14, SPHK2, AP2S1, KIR3DL3, SACK1E, IGFL1, PRKCG, NOP53, NKG7, HSD17B14, RSPH6A, DBP, ZC3H4, CLEC11A, SIX5, LMTK3, KLK2, APOC2, GEMIN7, TBC1D17, TNNI3, TMEM160, FGF21, POLD1, VRK3, UBE2S, CLASRP, SIGLEC6, SHANK1, EMP3, C19orf81, ZNF347, PPP1R12C, ZNF613, SHISA7, BBC3, TPRX1, SCAF1, VSIG10L, KLK8, CGB5, C19orf73, CCDC61, TMEM190, OPA3, CKM, LENG8, EMC10, ZNF28, ZNF628, KLK5, PGLYRP1, LILRB2, FKRP, SYNGR4, KPTN, KDELR1, CEACAM20, PLA2G4C, ZNF473, KLK7, SLC1A5, IZUMO1, TRAPPC6A, CDC42EP5, BCAT2, LILRA2, HIF3A, ZNF701, SYT5, IL4I1, SULT2B1, DHX34, SAE1, RELB, TMEM150B, KCNC3, SIGLECL1, PVR, ADM5, ZNF331, CGB7, CACNG7, POLR1G, CBLC, AP2A1, NECTIN2, LILRB3, CGB1, BAX, CACNG8, FOXA3, VSTM1, ERVV-1, KIR2DL3, CTU1, PNMA8A, CCDC8, KLK13, LENG1, CARD8, ZNF415, EXOC3L2, TMEM238, SSC5D, PPP5C, MYBPC2, NUCB1, ERCC1, MYADM, RCN3, ZNF578, DMPK, SULT2A1, DHDH, KLK6, CEACAM19, CACNG6, NAPSA, CA11, EHD2, KIR2DL1, TMEM86B, PIH1D1, LILRA6, GYS1, FPR2, CALM3, CEACAM18, STRN4, RTN2, DKKL1, LILRA4, ZNF765, FUT2, FPR3, KIR2DL4, DNAAF3, MEIS3, TTYH1, CNOT3, ZNF614, JOSD2, SLC8A2, GIPR, ZNF534, ZNF83, ZNF160, ZNF541, NLRP7, KCNJ14, GARIN5A, PNMA8B, BCAM, EPS8L1, FUT1, ZNF649, SPACA6, NAT14, PPP1R37, LIM2, RPL28, BCL3, SELENOW, CGB8, GARIN5B, PPP1R15A, IGLON5, GRIN2D, RASIP1, FCGRT, SIGLEC10, BLOC1S3, TRPM4, LIG1, ELSPBP1, BCL2L12, GNG8, LILRA1, ERCC2, RRAS, RDH13, PPP2R1A, LHB, FTL, FBXO46, SNRNP70, ISOC2, RPS11, C5AR2, KLK10, NCR1, PRMT1, LRRC4B, NTN5, DMWD, DACT3, TNNT1, KLK1, FPR1, FUZ, NKPD1, SPACA4, SLC17A7, PTGIR, PTH2, NDUFA3, KLK9, ZNF665, SIGLEC7, TSKS, NOVA2, IRF2BP1, CABP5, SIGLEC8, NANOS2, SIGLEC12, ACP4, CD37, ASPDH, IL11, NOSIP, GPR4, COX6B2, ZNF525, NLRP12, ALDH16A1, VN1R4, MAMSTR, ZNF600, PPM1N, ZNF480, ZNF615, SYT3, HAS1, IGFL3, KIR3DL2, KIR3DL1, BSPH1, LAIR1, ZNF610, ZNF766, NPAS1, VASP, ZNF677, LILRA5, IZUMO2, MED25, LIN7B, ZNF350, ZNF114, CLPTM1, LENG9, ZNF175, ZNF816-ZNF321P, IGFL4, ZNF468, TOMM40, PPFIA3, PTOV1, CLDND2, TMEM143, SNRPD2, LILRB5, KMT5C, RUVBL2, APOE, MYPOP, NLRP2, NR1H2, RPS9, TARM1, SIGLEC16, PNKP, ZNF836, IRF3
Column: CAM4-13-e70290-s010.txt--Unnamed_6

Genes (156): MLST8, SRRM2, THOC6, DNASE1L2, ZNF75A, METTL26, TPSB2, NTN3, FLYWCH2, MEIOB, ZNF263, NAA60, MAPK8IP3, MRPS34, UQCC4, SYNGR3, IFT140, RPS2, NPW, RHBDF1, PDIA2, ABCA3, MCRIP2, STUB1, SOX8, GFER, ANTKMT, HBA2, DNASE1, PGP, HBZ, TRAF7, TRAP1, EME2, TPSG1, PKMYT1, UBE2I, BRICD5, HS3ST6, SSTR5, NLRC3, NDUFB10, TNFRSF12A, BICDL2, MMP25, PRSS41, ELOB, NME4, CACNA1H, ZNF597, MSRB1, NME3, MRPL28, ZG16B, NOXO1, RAB40C, WFIKKN1, PRSS21, HBM, DECR2, NUBP2, PGAP6, KREMEN2, HAGH, PRSS33, ATP6V0C, CCDC154, ZNF213, MEFV, PKD1, METRN, CHTF18, CIAO3, CRAMP1, PTX4, WDR90, GNG13, SLX4, RNPS1, FBXL16, RAB11FIP3, IGFALS, RAB26, SPSB3, CCDC78, MSLN, TBC1D24, TELO2, IL32, OR2C1, GREP1, ECI1, CASKIN1, CEMP1, TBL3, MPG, FAHD1, RPL3L, KCTD5, ZNF174, TEDC2, FLYWCH1, PRR35, CLDN6, JMJD8, HBA1, CREBBP, OR1F1, POLR3K, LMF1, C1QTNF8, TSR3, RNF151, RPUSD1, TPSAB1, BAIAP3, NPRL3, ZNF200, CCNF, CLCN7, PIGQ, ZSCAN32, E4F1, HBQ1, CAPN15, RGS11, RHBDL1, AMDHD2, PRSS27, TPSD1, FAM234A, PRSS22, NHERF2, PDPK1, PAQR4, GNPTG, IFT38, ARHGDIG, TMEM204, AXIN1, SNRNP25, RHOT2, TIGD7, C16orf90, ZNF598, NTHL1, TSC2, LUC7L, HCFC1R1, UNKL, HAGHL, CLDN9, WDR24, ZNF205, ZSCAN10, NHLRC4
Column: CAM4-13-e70290-s010.txt--Unnamed_7

Genes (981): LLPH, RXYLT1, KRT75, CERS5, UNC119B, GDF3, TBC1D30, EEF1AKMT3, DAZAP2, NANOG, PXN, CSRP2, CFAP73, STAT6, OASL, SLC2A14, TMEM132B, ATP5F1B, BORCS5, MDM2, WSCD2, SLC61A1, KDM2B, AEBP2, CPSF6, TAS2R46, DIP2B, ABCD2, GCN1, NUP107, CHD4, KRT84, TSPAN9, RAP1B, BLOC1S1, BEST3, DDX54, CNTN1, HAL, ARHGDIB, CS, LTBR, TM7SF3, MANSC4, HOXC9, BCL7A, PRB1, KLRC1, TMCC3, RDH5, TUBA1B, NABP2, VDR, RFLNA, CLEC1B, NOC4L, TAS2R50, AMHR2, NTF3, H1-7, SLCO1A2, SMAGP, FAM234B, ETFBKMT, ALKBH2, MYL6B, SPRYD4, MYG1, PRDM4, PTPRQ, KLRK1, TRPV4, KRT78, GAS2L3, SCNN1A, ADGRD1, B4GALNT3, NELL2, TMTC2, BMAL2, STAC3, TAOK3, KLRG1, MYL2, NEUROD4, MSRB3, GRIN2B, SRRM4, CAMKK2, ZDHHC17, A2M, PPP1CC, CCDC62, PLEKHA5, KRT72, FGD6, KRT2, CDCA3, DYRK2, E2F7, PLXNC1, MON2, TAS2R10, HCAR1, ZCCHC8, TAS2R42, SLC35E3, GNS, FAABTP, HCAR2, CAND1, AICDA, NEDD1, ENO2, TSPAN19, SLC5A8, SLC11A2, CACNB3, B3GNT4, DNAJC22, SLC38A1, EP400, SSPN, FBXO21, MLEC, SYT1, CCDC38, SPPL3, OR10P1, NTN4, GATC, ZNF84, PSMD9, PTMS, HRK, DNM1L, GLT1D1, OTOGL, RNF41, KRT5, ULK1, DYNLL1, CHST11, NTS, SIRT4, PAWR, SLCO1B3, TMTC3, METTL25, ZNF140, CALCOCO1, UBC, RNF10, NXPH4, LGR5, NUDT4, DNAJC14, UQCC6, ANKRD52, KRT7, RPS26, C12orf76, GOLT1B, LRRC10, CAPS2, ASCL4, MORN3, HOXC12, KLRF1, SINHCAF, SLC38A2, CCDC60, PPFIA2, MYBPC1, FOXJ2, PRB2, BAZ2A, TBX3, TAC3, VEZT, PYM1, RNFT2, RHEBL1, KRT85, C12orf56, BRAP, RITA1, KRT74, DHH, PRPH, FAM186A, KLRD1, GIT2, MSI1, TMEM132C, LRTM2, PEX5, CHFR, MGAT4C, TIGAR, KRT4, CLEC2D, ALG10, CD27, IL31, DPY19L2, RPH3A, HMGA2, SOX5, KRAS, APOF, DRC2, SPRYD3, RAD51AP1, SLCO1C1, CRY1, TAFA2, RLIG1, CNPY2, POP5, PTPN11, SRGAP1, RDH16, KLRC3, HSD17B6, H2AJ, P2RX7, SDR9C7, MLXIP, GPN3, PRIM1, PTPRO, SLC2A3, FRS2, TBX5, ALG10B, TARBP2, KRT77, RFC5, PTPN6, LYZ, AQP2, RASAL1, LRRK2, SLC48A1, CLEC6A, GUCY2C, ZCRB1, TAPBPL, ZNF268, RESF1, NT5DC3, LPAR5, ATP2B1, SLC39A5, IFNG, DCP1B, SHMT2, KRT6B, NR4A1, ATF7IP, PZP, ALDH1L2, NR2C1, RASSF3, CBX5, OAS2, CIT, CAPZA3, SLC41A2, CCNT1, PCED1B, KRT73, CCND2, ACSS3, EEA1, ANO2, CD4, SOAT2, TULP3, CCDC92, AVPR1A, C12orf75, TAS2R8, TAS2R13, DCTN2, FGF6, PRMT8, BTG1, NCKAP5L, POC1B-GALNT4, MRPL42, UNG, MYF6, ATG101, DRC10, KLRF2, SART3, TUBA1C, STK38L, RIC8B, FKBP4, DENND5B, POC1B, ING4, SLC17A8, PFKM, NDUFA12, PMCH, LDHB, CLSTN3, HOXC8, MYO1H, WASHC4, CDK2AP1, RFX4, FAR2, LIN7A, KRT76, TBC1D15, ASCL1, ZNF705A, ARF3, ZFC3H1, BLTP3B, P2RX4, FOXN4, BICD1, CEP83, ERP29, MRPS35, ATF7, CDK17, HDAC7, PHC1, MTERF2, TMEM119, OR6C3, KRT79, GNB3, C12orf43, ORMDL2, TCP11L2, BICDL1, RARG, SPRING1, KANSL2, ACACB, KITLG, SMUG1, POLE, KLRC2, PTHLH, ARL6IP4, SLC6A12, USP30, LRP1, IL26, PAN2, BHLHE41, SMCO2, CSAD, PPHLN1, C1R, SMARCD1, PRKAB1, SNRPF, C12orf71, ORAI1, CLIP1, FERRY3, NCOR2, DTX1, HVCN1, LALBA, OR6C68, KRT83, PITPNM2, WNT5B, CFAP251, IFT81, IFFO1, CORO1C, ESPL1, HNRNPA1, EPS8, LPCAT3, APAF1, RASSF9, GAPDH, BCDIN3D, B4GALNT1, ELK3, PWP1, KRT1, ETFRF1, CRACR2A, LETMD1, KLRC4, PIP4K2C, TAMALIN, VWF, FKBP11, TCTN1, ADAMTS20, COXFA4L2, NUAK1, TMPRSS12, SUOX, PPFIBP1, ACSM4, GPD1, TDG, ENDOU, SLCO1B1, TSFM, TMBIM4, IPO8, CD163L1, CLEC1A, PAH, C3AR1, ADCY6, PHETA1, TAS2R14, C1QL4, USP15, LACRT, TMED2, LMBR1L, VAMP1, PHLDA1, CTDSP2, TPI1, FIGNL2, GPR84, IGF1, RSRC2, GALNT6, RAN, HNF1A, GALNT4, COX6A1, CACNA2D4, ACRBP, PIK3C2G, TMT1A, MAP1LC3B2, KRR1, GALNT9, SLC2A13, IL23A, KDM5A, OR6C70, HOXC13, YEATS4, GLTP, PRH1, KSR2, OR10A7, CLEC4D, RASSF8, KRT82, VPS29, CLEC4A, ANAPC5, ITPR2, INHBC, DTX3, PTPRB, RPAP3, MIP, WNT1, RERGL, NAA25, OR6C6, WSB2, TEAD4, STAB2, ISCU, TMEM233, RBM19, OSBPL8, SOCS2, TMEM116, VSIG10, PA2G4, PARP11, SLC15A5, OR6C4, RIMBP2, M6PR, ACADS, IKZF4, MFAP5, CHPT1, TUBA1A, ACVRL1, TMEM52B, FAM216A, GARIN6, CDK4, RPLP0, ITGA5, RBMS2, SETD1B, TMEM263, ACKR5, RERG, PCBP2, NFE2, TSPAN11, NEMP1, FZD10, KCNJ8, CLEC2B, NPFF, OR8S1, HELB, HOXC10, CEP290, VPS33A, CDKN1B, STAT2, PRB4, SMARCC2, TAS2R30, COPS7A, DDX23, CRADD, SBNO1, TMPO, SPIC, WBP11, TAS2R31, ANAPC7, TXNRD1, CCDC77, APPL2, OR6C1, HECTD4, KRT8, APOBEC1, HOXC6, GRIP1, LAG3, NFYB, DCN, LTA4H, RILPL2, HOXC5, MCRS1, KLHL42, C12orf60, PLBD2, ITGA7, CD63, PPTC7, TNFRSF1A, TPH2, CD163, GPR162, CCER1, KNTC1, KCNA5, KIF5A, PARPBP, OS9, WNK1, ANKRD33, SLC6A13, KCNC2, KLRB1, KCNA6, GDF11, PGAM5, UBE3B, SVOP, WNT10B, SP7, DCD, OAS1, C12orf42, STX2, PPP1R12A, SDSL, SCAF11, AKAP3, CLEC4C, CD9, GLT8D2, MTRFR, ATP6V0A2, HEBP1, DDX51, CLEC12B, GPRC5A, ZNF384, CCT2, DDN, ARHGEF25, RHOF, P3H3, RIMKLB, PLEKHG6, XPOT, SYCP3, AMN1, EIF4B, CSRNP2, CREBL2, NDUFA9, ITGB7, KRT81, CPNE8, LARP4, SLC25A3, IQSEC3, LHX5, MAP3K12, IL22, GLIPR1, PXMP2, EPYC, HSPB8, MGST1, KRT80, KIF21A, CACNA1C, IGFBP6, MANSC1, SLC38A4, LRP6, NINJ2, TSPAN8, RAB35, SUDS3, ETNK1, ADIPOR2, ERGIC2, TMEM132D, BRI3BP, ALX1, BCL2L14, TWF1, KRT18, PTGES3, DERA, RPL6, NANOGNB, ACTR6, PFDN5, SYT10, CLEC12A, LUM, TAS2R7, SRSF9, EID3, FGFR1OP2, TFCP2, PDE1B, THAP2, NAB2, AQP5, CABP1, MYO1A, DUSP16, YBX3, SMCO3, TMEM120B, SCN8A, DRAM1, WIF1, AMIGO2, TESC, OGFOD2, HOXC11, KRT6A, GPRC5D, TRIAP1, EMG1, PIANP, RAB3IP, APOLD1, C1RL, ZNF10, PKP2, DDX55, POLR3B, BIN2, DHX37, RECQL, PDZRN4, ART4, DGKA, GTSF1, MGP, COQ10A, SELPLG, CYP27B1, REDIC1, C1S, CAPRIN2, NAV3, KMT5A, TNS2, NR1H4, ATP5MC2, AVIL, FOXM1, PEBP1, MYF5, DUSP6, TAS2R19, FGD4, NOS1, TSPAN31, ERP27, ANKLE2, GLIPR1L1, ABCB9, RAB21, ABCC9, MRPL51, ESYT1, CMAS, CCDC59, ZNF26, KERA, ANO6, MMAB, GLIPR1L2, MBD6, PLBD1, FMNL3, NECAP1, PRB3, GTF2H3, INHBE, ANKS1B, TBK1, TMT1B, MMP19, ALDH2, BBS10, HIGD1C, CKAP4, HCAR3, FBRSL1, KRT86, TCHP, DDIT3, RHNO1, IAPP, UTP20, SDS, RAD9B, LIMA1, TAS2R43, C2CD5, NAP1L1, FAIM2, GOLGA3, PLA2G1B, ASIC1, GSG1, CLEC2A, PRKAG1, IRAK3, OR6C2, ACAD10, KRT3, ZNF605, TAS2R9, ACVR1B, ZNF664, LRRC43, RPL41, SENP1, SCYL2, KCNMB4, CCDC91, AACS, AGAP2, MLF2, HCFC2, TAS2R20, REP15, SAXO6, ERC1, R3HDM2, SLC8B1, CCDC63, MUCL1, LRIG3, HPD, CLEC4E, TMEM106C, PRR13, MAGOHB, FBXW8, ANKRD13A, LEMD3, CLEC7A, ASB8, ABTB3, A2ML1, METAP2, SLC6A15, ZNF385A, RNF34, OR9K2, SNRNP35, C12orf57, RAPGEF3, PRICKLE1, ZBTB39, MMP17, PUS1, RND1, IRAK4, YARS2, ITFG2, PTPRR, KCNH3, H3-5, LMO3, PRH2, CNOT2, PIWIL1, TESPA1, KRT6C, STYK1, WASHC3, HIP1R, SARNP, DPPA3, ATXN7L3B, ERBB3, VPS37B, FICD, POU6F1, LYLDT1, ZNF740, ATXN2, DAO, OR6C65, PDE6H, ANP32D, LRRC23, COPZ1, RBP5, LMNTD1, GALNT8, DDX47, GPR19, PRR4, HOXC4, NUP37, PPP1R1A, ARL1, NRIP2, GYS2, TIMELESS, MYL6, USP44, SSH1, OLR1, FAM222A, ETV6, SLC4A8, CPM, TRHDE, RAD52, MED13L, DDX11, MPHOSPH9, DNAI7, DENR, PLEKHG7, COX14, KLRC4-KLRK1, CCDC184, COQ5, IKBIP, GLS2, ATN1, ZC3H10, RACGAP1, TCTN2, P2RX2, TROAP, NCAPD2, COL2A1, SPATS2, GABARAPL1, RAB5B, GLI1, SFSWAP, CDK2, DNAH10, GXYLT1, CELA1, ST8SIA1, MAPKAPK5, BCAT1, PPM1H, IRAG2, DIABLO, H4C16, CUX2, SCARB1, INTS13, CLEC9A, OR6C75, KICS2, AQP6, NCKAP1L, ARHGAP9, OR6C76, PUS7L, SLC16A7, TRAFD1, NACA, SP1, FAM90A1, TMEM117, KRT71, TPCN1, PDE3A, EMP1, FGF23, OVCH1, OR6C74, YAF2, ATP23, FBXL14, NOP2, KCNA1, USP5, TMTC1, EIF2B1, ATP2A2, NOPCHAP1, STRAP, PMEL, PYROXD1, CD69, KCTD10, ZC3H11D, ATF1, NUDT4B, ZNF641, RILPL1, HSP90B1, UBE2N, DBX2, DYRK4, PHB2, LRRIQ1, OAS3, PRPF40B, ARPC3, AMDHD1, DEPDC4, OR10AD1, PLCZ1, ANO4, SPSB2, FAM186B, ARID2, SLC15A4, MED21, CMKLR1, SH2B3, AAAS, GNPTAB, TMBIM6, METTL1, SPX, MVK
Column: CAM4-13-e70290-s010.txt--Unnamed_9

Paper: PMC11462592
